Source: Rummagene, which extracts columns of genes from supplementary tables. Genes are given as human symbols even where the study used another organism, and not in the table's order.

Genes (115): ABCG2, ANGPT2, APC, APOE, AREG, BAX, BCL2, BCL2L11, BIRC5, CADM1, CAV1, CCND1, CCNE1, CCR7, CD44, CDH17, CDKN2A, CDX2, CEACAM6, CEACAM7, CEMIP, CLDN3, CLDN4, CLDN7, COL1A2, CSAG2, CXCR4, DAPK1, DHFR, DPYD, DSG2, DUT, E2F1, EGFR, ERBB2, ERCC1, EREG, ESM1, ESR1, EZH2, FAS, FPGS, GADD45A, GDF15, GGH, GSTO1, GZMA, HGF, HOXB9, IGF1R, IGF2, IGF2BP3, IGFBP3, INHBA, ITGB3, KDR, LAPTM4B, LDHA, LGALS4, LGR5, MAPT, MET, MGMT, MIA, MLH1, MMP11, MMP14, MMP2, MMP7, MMP9, MSI1, MTHFR, MUC12, MUC2, NANOG, OLFM4, PDCD5, PDGFRB, PECAM1, PER2, PLA2G2A, PLAU, PPARG, PROM1, PTEN, PTGS2, REG4, RRM1, RRM2, RUNX3, SATB2, SEC11A, SEMA3B, SEMA5A, SIRT1, SLC34A2, SLCO1B3, SLPI, SPARC, SRPX2, SULF1, TGFA, THBS1, TIMP1, TK1, TM9SF3, TNS4, TOP2A, TP53, TSPAN8, UMPS, VCAM1, VEGFA, VSNL1, ZDHHC14
Column: oncotarget-11-2906-s002.docx-0-Supplementary_Table_1_The_relation_between_the_expression_levels_of_127_genes_and_pathological_response_to_either_SC_or_PC

Paper: PMC7392622
